Source: Rummagene, which extracts columns of genes from supplementary tables. Genes are given as human symbols even where the study used another organism, and not in the table's order.

Genes (303): ABCA3, ABCB1, ABLIM2, ABR, ACTR2, ADCY9, ADGRL1, AEBP2, AFF3, AGAP1, AKAP8L, ANKRD30BL, ANKRD36B, ANKRD36C, ANKUB1, ARGLU1, ARHGAP20, ARHGAP22, ARHGEF28, ARL15, ARL17B, ARSJ, ASIC2, ATP2B4, BAALC, BASP1, BCL2, BCL2L14, BEX3, BEX4, BNIP3L, BRINP3, CA10, CACNA1A, CACNA1B, CACNA1C, CACNA2D3, CALM1, CALM2, CALM3, CAMK1D, CAMK2A, CAMK2G, CCBE1, CCDC3, CCDC85A, CCDC92, CCNI, CDHR3, CELF4, CELF5, CEP112, CERS4, CGGBP1, CHST9, CLEC16A, CLIP2, CMIP, CNTN5, COBL, COL12A1, COL21A1, COL26A1, CRLF3, CSMD2, CTIF, CTNNA3, DAB1, DAPK1, DDX17, DDX5, DGKB, DGKG, DIRAS2, DLG2, DLGAP2, DNAH14, DNAH6, DPYD, DSCAML1, DST, DTNA, EHMT1, EIF1, ELAVL3, ENOX1, EPB41, EPHA3, EPHA6, ETV1, ETV5, EXT1, FAM135B, FAM13A, FAM3C, FBXW7, FGF1, FILIP1L, FLRT2, FOXP2, FRMD4A, GABBR2, GABRA1, GABRB1, GALNT18, GAP43, GHR, GLS, GOLM2, GPC5, GPC6, GRIA1, GRIN1, GUCY1A2, GULP1, HDAC9, HHIP, HIVEP2, HIVEP3, HSD17B12, IDS, IL1RAPL2, IL7, INPP4B, IPCEF1, IQCJ-SCHIP1, KCNC2, KCND2, KCND3, KCNQ2, KCNT2, KCTD16, KIF13A, KIRREL3, KLHL29, KSR2, L3MBTL4, LARGE1, LDLRAD4, LINC02210-CRHR1, LMF1, LMO4, LRRC4C, LRRTM3, LRTM1, MACF1, MACROD2, MAK, MAN1C1, MAPK10, MCF2L2, MCTP1, MGST1, MICAL3, MLLT3, MSRA, MT-CO2, MT-ND3, MT-ND4, MTCP1, MTERF1, MTUS2, MYT1L, NAV1, NCALD, NCAM2, NMNAT2, NOVA1, NREP, NRGN, NRN1, NRSN1, NSD2, NTM, OLFM1, OPCML, OPRM1, P2RY14, PACRG, PCDH11X, PCDH11Y, PCDH15, PCP4, PDE10A, PDE5A, PDXDC1, PFN2, PGBD5, PHLDB2, PI4KA, PIK3R1, PKIA, PLXNA4, PNISR, PNPLA7, PPFIBP1, PPP1R16B, PPP2R2C, PPP2R5C, PRKAG2, PRKG1, PRSS51, PRUNE2, PTGR1, PTMA, PTPRK, PTPRN2, RAB11A, RAB11FIP3, RAD9A, RAP1GAP2, RAPH1, RBFOX3, REDIC1, RGS4, RGS6, RHBDL3, RIPOR2, ROBO2, RPA3, RPH3A, RPP38, RPS6KA2, RPS6KA5, RUNX2, RYR2, SCAPER, SDK1, SELENOW, SEPTIN7, SEZ6L, SGSM1, SH3PXD2A, SHANK2, SHC3, SHISA9, SIPA1L3, SLC22A24, SLC22A25, SLC23A2, SLC35F3, SLC39A11, SLC44A5, SLC5A4, SLCO3A1, SLIT1, SLIT3, SMURF1, SMYD3, SNAP91, SNED1, SNX32, SORBS2, SORCS3, SOX5, SPHKAP, SPIDR, SPRED1, SPRED2, SPTAN1, SPTBN4, SRRM3, SRSF7, SSBP3, ST6GAL2, STMN1, STMN2, STRADB, STX8, SUSD4, SV2B, SYN3, TCHP, TFDP2, THY1, TMEM108, TMEM132D, TMSB10, TMTC1, TNRC6A, TNRC6B, TOMM20, TOP6BL, TRMT9B, TSHZ2, TTC7B, TTN, TUBA1B, UBE3A, UGP2, UPF3A, UST, VPS53, VWC2, WNK2, WSB1, WWOX, XYLT1, ZER1, ZFR2, ZFYVE28, ZNF675, ZNF780B
Column: 41586_2025_9534_MOESM3_ESM.xlsx-Supplementary_Table_15-Unnamed_81

Genes (265): ABCB1, ABLIM2, ACSL4, ADAM12, ADAMTS19, ADAMTSL1, ADARB2, ADCY2, ADGRV1, AK5, AKAP7, AKAP8L, ANGPTL1, ANKRD30BL, ANKRD36B, ANKUB1, ARHGAP32, ASAP1, ASH1L, ASTN2, ASXL3, ATP2B1, ATP2B4, ATP8A1, BACH2, BASP1, BCL2, BCL2L14, BMP2K, C10orf90, CACNA1A, CACNA2D3, CALCRL, CAMK1D, CAMK2D, CAMK2G, CCDC14, CCNI, CCNY, CD36, CDC14B, CDH11, CDH12, CDH6, CDH8, CDK14, CGGBP1, CHN1, CHRM3, CHSY3, CLIP2, CLSTN3, CNTN5, CNTNAP5, CPNE4, CRYM, CSGALNACT1, CTDSPL, CTNNA3, CXXC4, DCC, DIRAS2, DOCK4, DPP10, DPY19L1, DST, EEF2K, EIF4A2, ELAVL3, ELAVL4, ENSA, EPHA6, ERBB4, ERC2, ETV1, ETV5, FAR2, FAT1, FBXL20, FBXW7, FGF1, FILIP1L, FMN2, FOXP2, FRAS1, GABRA1, GALNTL6, GAREM1, GLRB, GLS, GMDS, GNAQ, GOLM2, GPSM2, GREM2, GRIA1, GRIA4, GRID2, GRIK1, GRIN1, GRM8, GSK3B, GSTA4, HIVEP2, HOMER1, HOOK2, HS3ST4, HS6ST3, HSD17B12, HTR2C, ICA1L, IL7, IMMP2L, INSR, IQCJ-SCHIP1, JAKMIP2, KCNB2, KCNC2, KCNIP1, KCNIP4, KCNT2, KCTD8, KHDRBS2, KIAA1217, KIF21A, KIF26B, KIRREL3, LDB2, LHFPL2, LHFPL3, LONRF1, LRFN5, LRP1B, LRRFIP1, LRRTM3, LRRTM4, LUZP2, MAK, MAN1A1, MAPK10, MGAT4C, MGST1, MKLN1, MMD2, MPHOSPH8, MPP7, MT-CO3, N4BP2L2, NCK2, NCKAP5, NELL1, NLGN1, NLGN4X, NPSR1, NREP, NRG1, NXPH1, NXPH2, OLA1, OLFM3, OPRM1, P2RY14, PALM2AKAP2, PAPPA, PBX1, PCDH15, PCDH17, PCP4, PDE5A, PDE7A, PDXDC1, PHIP, PHLDB2, PIGL, PITPNC1, PLAGL1, PLCB1, PLCL1, PLCL2, PRKCE, PRKCZ, PRMT2, PRR16, PRRC2C, PSPC1, PTGR1, PTPN13, PTPN5, PTPRK, PTPRR, R3HDM2, RAB11A, RALGPS2, RASA1, RPA3, RPS6KA3, SAMD3, SATB1, SATB2, SDK1, SELENOW, SEMA3E, SEMA5B, SEPTIN7, SGCD, SKAP2, SLC1A2, SLC24A2, SLC24A3, SLC36A1, SLC44A5, SLC5A4, SLC8A1, SLC9C1, SMURF1, SNCA, SORCS1, SORCS2, SORL1, SPIDR, SPRED1, SPRED2, SRGAP2B, SRGAP3, SRRM3, ST6GAL2, STAT4, STRADB, STRBP, STXBP5L, SUPT3H, SV2B, SYN3, TAFA1, TAFA2, TASP1, TCHP, THADA, TLE4, TLL1, TMEM14A, TMEM178A, TNR, TOX, TPT1, TRHDE, TRIM2, TSBP1, TSC22D1, TSHR, TSLIG1, TTC19, TTN, TUBA1B, UBE3A, UMAD1, UNC5D, VWC2L, WSB1, ZFC3H1, ZNF207, ZNF385B, ZNF385D, ZNF704, ZNF91
Column: 41586_2025_9534_MOESM3_ESM.xlsx-Supplementary_Table_15-Unnamed_90

Genes (170): ABCB1, ADCY9, AGAP1, AK5, AKAP8L, AMPH, ANKRD30BL, ANKRD36B, ANKRD36C, ANKUB1, ARHGAP15, ARHGAP20, ARHGEF28, ARL17B, ATXN1, BAALC, BACE2, BASP1, CA10, CACNA1B, CADPS, CALM1, CALM2, CALN1, CCDC3, CCDC85A, CCDC92, CCK, CCNH, CERS4, CGGBP1, CHST9, CLIP2, CNTN5, CNTNAP4, CREG2, CRLF3, CTNNA3, DGKB, DGKG, DLC1, EDIL3, EPHA3, ETV5, EXT1, FILIP1L, FLRT2, FOXP2, FZD3, GABRA1, GABRG3, GALNTL6, GAP43, GPC6, GPR158, GRIA1, GRIK4, GRK3, GRM7, HIVEP2, HSD17B12, IL1RAPL2, IL7, JAK2, KCNAB1, KCNB2, KCNH5, KIAA1549L, KIF5C, KSR2, LARGE1, LMO4, LRRTM3, LRTM1, MAK, MAN1A1, MAST4, MCTP1, MDGA2, MGST1, MSRA, MT-ATP6, MT-CO1, MT-CO3, MT-ND1, MT-ND3, MTERF1, NCALD, NCAM2, NFIA, NOVA1, NRG1, NRGN, NRN1, NRSN1, NRXN3, NTRK2, OLFM1, OLFM3, OPRM1, OSBPL3, OSBPL6, OTOGL, P2RY14, PCDH10, PCDH11X, PCDH11Y, PDE10A, PDE5A, PDZD2, PFN2, PIK3R1, PKIA, PLCB1, PLXDC2, POU6F2, PPM1E, PRKG1, PRUNE2, PTCHD4, PTPRN2, RAB11A, RAD9A, RARB, RBFOX3, REDIC1, RGS4, RGS7, RIMS1, ROBO1, ROBO2, RORB, RPL37A, RPS6KA2, RUNX2, SELENOW, SEMA3A, SEPTIN7, SEZ6L, SGSM1, SIPA1L3, SKIC3, SLC35F3, SLC44A5, SLC5A4, SLIT3, SNED1, SORCS1, SPOCK3, SPRED1, SPRED2, SRRM3, ST6GAL2, STRADB, SV2B, SYN3, TAFA2, TENM3, TFDP2, THY1, TMEM108, TMEM132D, TMSB10, TRMT9B, TTN, TUBA1B, UBE2E3, UBE3A, UNC5D, ZMAT4
Column: 41586_2025_9534_MOESM3_ESM.xlsx-Supplementary_Table_15-Unnamed_99

Genes (307): ABCB1, ABHD2, ABLIM1, ABR, ACTR2, ADCY2, ADGRL1, ADGRL2, ADRA1B, AEBP2, AFF2, AGAP1, AK5, AKAP8L, ALCAM, ANKRD30BL, ANKS1B, ANKUB1, ARPP19, ART3, ATP5F1E, ATXN1, BACE2, BACH2, BASP1, BCL2L14, BMPER, BRINP3, CACHD1, CACNA1B, CALM1, CALM2, CALN1, CAMK2A, CAMK2N1, CCDC141, CCDC171, CCDC191, CCDC3, CCDC85A, CCDC92, CCK, CCNH, CCNI, CCSER1, CDC14B, CDC40, CDH11, CDH12, CDH2, CERS4, CGGBP1, CHST9, CLIP2, CLSTN2, CNTN5, CNTN6, CNTNAP3B, COBL, CREB5, CREG2, CTNNA3, CUX2, DACH1, DGKB, DGKG, DGKI, DRC2, DYNLL1, EEF1A1, EEIG2, EFNA5, ELMO1, ENC1, ENO4, ENSA, EPHA4, ERBB4, ETV5, FAU, FBXW8, FGF13, FILIP1L, FLRT2, FTH1, FUT9, GABRG3, GALNT14, GALNTL6, GAP43, GAREM1, GARNL3, GFRA1, GLCCI1, GLG1, GMDS, GNAQ, GPC5, GPM6B, GRIA1, GRM7, GSTCD, HCN1, HECW1, HIVEP2, HPSE2, HSD17B12, IL7, KANTR, KCNC2, KCTD1, KIF13A, KLHL28, KSR2, LDB2, LGI1, LHFPL2, LINGO2, LRFN2, LRMDA, LRP1B, LRRTM3, LRRTM4, MACROD2, MAGI1, MAK, MAML3, MAN1A2, MAN1C1, MAP2K1, MAPK14, MARCHF1, MAST4, MCHR2, MCTP2, MDGA2, MGAT4C, MGAT5B, MGST1, MROH1, MT-ND3, MT-ND4, MTFR1, MYO1B, NACA, NCALD, NELL1, NFAT5, NFIA, NLK, NOS1AP, NOVA1, NPTX1, NR3C1, NRXN3, NTNG1, NUMB, OLFM1, OPCML, OSBPL3, OSBPL6, P2RY14, PCDH7, PCNT, PDE10A, PDE3B, PDE5A, PDZD2, PHACTR1, PHIP, PID1, PIK3R1, PLCB1, PLCL2, PLD5, POSTN, PPFIBP1, PPM1L, PRELID2, PRICKLE1, PRKCB, PRKCE, PRKD1, PRKG1, PTPRD, PTPRR, PTPRT, R3HDM2, RAB11A, RAPH1, RASAL2, RBMS1, REDIC1, RERG, RETREG1, RFC3, RFTN1, RIMS1, RIMS2, RNF111, RNF150, ROBO2, RPH3A, RPL10, RPL11, RPL12, RPL13A, RPL14, RPL19, RPL21, RPL22, RPL23, RPL23A, RPL24, RPL26, RPL27A, RPL28, RPL31, RPL32, RPL37, RPL37A, RPL38, RPL41, RPL5, RPL6, RPL7, RPL7A, RPLP1, RPLP2, RPS15, RPS18, RPS20, RPS21, RPS24, RPS25, RPS27, RPS27A, RPS4X, RPS6, RPS6KA5, RPS8, RUNX2, SEPTIN11, SETBP1, SEZ6L, SGCD, SGSM1, SHC3, SLC26A4, SLC35F3, SLC5A4, SLC8A1, SMG6, SMYD3, SNTB1, SORBS2, SPARCL1, SPOCK3, SPRED1, SPRED2, SRPK1, SRRM4, ST8SIA3, STK32B, STMN2, STPG2, STRADB, STRBP, SYN3, SYNDIG1, SYNE1, SYNJ2, SYT16, TAGLN3, TASP1, TCF25, TFDP2, THRB, TLL1, TMEM179, TMEM59L, TMSB10, TMTC1, TNR, TNRC6B, TOMM7, TPT1, TRIM44, TRIM9, TRPS1, TSLIG1, TTN, UBE3A, UBE4B, USP33, USP47, VPS13D, VWA3A, VWC2, WSB1, WWC1, ZBTB16, ZDHHC14, ZER1, ZFHX2, ZNF385D, ZNF804B
Column: 41586_2025_9534_MOESM3_ESM.xlsx-Supplementary_Table_15-Unnamed_108

Genes (244): ABCB1, ADAMTS19, ADAMTSL1, ADGRL2, ANKRD17, ANKRD30BL, ANKRD36B, ANKRD36C, ANKUB1, ARL17B, ASIC2, ASTN2, ATP2B1, ATRNL1, ATXN1, BAALC, BASP1, BCL2L14, BPTF, CACNA1A, CACNA1B, CADPS2, CALM1, CALM2, CALN1, CAMK4, CCBE1, CCNY, CCSER1, CDH10, CDH18, CDH8, CDHR3, CEP126, CGGBP1, CHL1, CHN1, CHST9, CHSY3, CMSS1, CNTN4, COL11A1, COL24A1, CPNE8, CRLF3, CSGALNACT1, CSMD2, CSMD3, CTIF, CTNNA3, DAB1, DACH1, DCLK1, DGKG, DLG1, DNAJC6, DTNA, EFNA5, ELMO1, ELOVL6, ENTREP2, EPB41L2, EPHA5, ERBB4, ETV5, FBXW7, FCHSD2, FILIP1L, FLRT2, FMNL2, FOXP2, FSTL5, GABRA1, GABRB2, GALNT13, GALNTL6, GAP43, GHR, GLS, GPC5, GPM6B, GRIN1, GSE1, HCN1, HIVEP2, HOMER1, HPCAL1, HS6ST3, HSD17B12, IL7, IMMP2L, INPP4B, IQCJ-SCHIP1, ITGA8, ITPR2, KANTR, KAZN, KCND2, KCNH5, KCNH7, KCNK1, KCTD1, KCTD16, KCTD8, KHDRBS3, KIAA1549L, KIF5C, LDB2, LDLRAD4, LONRF1, LRMDA, LRRC8B, LRRTM3, LRRTM4, LUZP2, MAGI1, MAK, MAN1A1, MAN1C1, MAST3, MCF2L2, MDGA2, MED13L, MEIS2, MGST1, MICAL3, MPPED2, MT-ATP6, MT-CO2, MT-ND3, MT-ND4, NCALD, NCAM2, NECAB1, NELL1, NETO1, NFIA, NFIB, NLGN1, NLK, NOVA1, NPAS3, NR3C1, NRXN3, NTM, NUMB, OLFM3, P2RY14, PAK5, PARP8, PCDH17, PCDH7, PCSK5, PDE10A, PDE4B, PDE4D, PDE5A, PDZRN4, PEX5L, PHYHIPL, PIAS1, PID1, PIK3R1, PLCB1, PLCL1, PLCL2, PNPLA7, PPP1R12A, PPP3CA, PRICKLE1, PTPN14, PTPRD, PTPRG, PTPRT, RAB11A, RAD9A, RALYL, RAPH1, RASA2, RASGRF2, RFX3, RGS6, RHBDL3, RIMS1, RIPOR2, RNF130, ROCK2, RPH3A, RPL38, RPS27, RUNX1, SCAI, SEMA3E, SEMA5A, SEMA5B, SEPTIN7, SGK1, SGSM1, SH3RF1, SHC3, SIK2, SIK3, SIMC1, SIPA1L1, SLC12A2, SLC16A7, SLC1A2, SLC8A1, SLIT3, SNCA, SORCS1, SPRED1, SPRED2, ST6GAL2, ST6GALNAC5, STRADB, STRBP, SV2B, SYNJ2, SYNPO2, TANC2, TASP1, TCF4, TEAD1, TFDP2, THRB, TMEFF2, TOX, TRIM9, TRPM3, TTN, UBE3A, UNC5C, UTRN, VSNL1, WIPF3, WSB1, WWOX, ZBTB7C, ZER1, ZFHX3, ZFYVE28, ZNF385B, ZNF804B
Column: 41586_2025_9534_MOESM3_ESM.xlsx-Supplementary_Table_15-Unnamed_117

Genes (109): ABCB1, ADAMTS19, ADARB2, AFF3, AGPAT4, ALK, ANKRD26, ANKRD30BL, ANKRD36B, ANKRD36C, ANKRD55, ANKUB1, ARL17B, ARL4C, ASIC2, ATP1B1, BACH1, BCL2L14, BEX4, CACNA1B, CALM1, CALM2, CAMK2N1, CCDC85A, CCDC88A, CCK, CDH12, CDH9, CELF4, CNTN5, COBL, COL25A1, CRH, CRLF3, CSMD3, CTNNA3, CXCL14, DSCAM, EEF1A1, ELAVL2, ENO4, ENSA, ERBB4, EYS, FGF1, FILIP1L, FTL, FXYD6, GABRB1, GABRG3, GALNT17, GALNTL6, GRIA1, GRIA4, GTF2IRD1, HSP90AB1, KAZN, LRP8, MACROD2, MCF2L2, METAP1D, MICAL3, MSI2, MT-ATP6, MT-CYB, MYO16, MYT1L, NETO2, PCDH9, PDE5A, PDXDC1, PKNOX2, PNISR, PNPLA7, PRKCA, PTGR1, RAB11A, RASA1, REDIC1, RGS12, RNF130, RPL10, RPL13, RPL37A, RPL6, RPS27, RPS28, RPS6KA2, SCG2, SEC62, SEPTIN7, SHC3, SHISA9, SLC35F4, SLIT2, SPRED1, SPRED2, STRADB, STXBP5L, SYN3, SYNE1, THSD7A, THY1, TTN, UBE3A, UNC5D, VIP, WWOX, ZPBP
Column: 41586_2025_9534_MOESM3_ESM.xlsx-Supplementary_Table_16-Unnamed_9

Genes (8): ANKRD36B, ARL17B, MT-CO1, MT-CO2, MT-ND3, MT-ND4, RPL37A, THSD7A
Column: 41586_2025_9534_MOESM3_ESM.xlsx-Supplementary_Table_16-Unnamed_27

Genes (117): ABCB1, ADAMTS19, ADARB2, AFF3, ALK, ANKRD30BL, ANKRD36B, ANKRD36C, ANKUB1, ARL4C, ASIC2, ATP1B1, BACH1, BCL2L14, CACNA1A, CACNA1B, CALM1, CAMK2N1, CCDC88A, CCK, CDH12, CDH9, CDR2, CELF4, CGGBP1, CNTN5, COBL, CRH, CRLF3, CSMD3, CTNNA3, CXCL14, DSCAM, ELAVL3, ENO4, ENSA, ERBB4, EYS, FGF1, FILIP1L, FRMD4A, FTL, FXYD6, GABRG3, GALNT17, GALNTL6, GARNL3, GNAL, GPSM2, GRIA1, GRIA4, GTF2IRD1, HIVEP3, HMGN1, IFNGR2, IL7, KAZN, LRP8, LRRC4C, MACF1, MACROD2, MAK, MCF2L2, METAP1D, MICAL3, MSI2, MT-ATP6, MT-CO1, MT-CO2, MT-CYB, MT-ND1, MT-ND3, MYO16, MYT1L, NETO2, PCDH9, PDE1A, PDE5A, PDXDC1, PHACTR1, PKNOX2, PNISR, PRKCA, PTGR1, RAB11A, RASA1, REDIC1, RGS12, RNF130, RORA, RPL6, RPS27, RPS28, RPS6KA2, SCAPER, SCG2, SEC62, SEPTIN7, SHISA9, SLC35F4, SLCO3A1, SLIT2, SPRED1, SPRED2, SRRM3, STRADB, STXBP5L, SYN3, SYNE1, THSD7A, THY1, TTN, UBE3A, UNC5D, WSB1, WWOX, ZPBP
Column: 41586_2025_9534_MOESM3_ESM.xlsx-Supplementary_Table_16-Unnamed_36

Genes (157): ABCB1, ABLIM1, ADARB2, AFF3, AGAP1, ANKRD30BL, ANKRD36, ANKRD36B, ANKRD36C, ANKUB1, AP1S2, ARHGAP26, ARHGAP28, ARL4C, ASIC2, ATP1B1, ATP2B1, ATP6V0E2, BACH1, BCL2L14, BEX3, BEX4, BTG1, CACNA1A, CACNA1B, CACNA1C, CACNG2, CALM1, CALM2, CAMK2N1, CC2D2A, CCDC141, CCDC88A, CCK, CCNI, CDR2, CELF4, CGGBP1, CHST15, CNR1, CRH, CRLF3, CSMD1, CTNNA3, CXCL14, DENND2A, DSCAML1, ELAVL3, ENO4, ENSA, FAM3C, FBXL13, FILIP1L, FRMD4A, FTO, FXYD6, GABRA1, GALNT17, GARNL3, GPSM2, GRIA1, GRIA4, GRID2, GTF2IRD1, HIVEP3, HMGN1, HOOK2, HSP90AB1, IFNGR2, IL7, KAZN, KCNJ3, KCNQ5, KLHL28, L3MBTL4, LRP1B, LRRTM4, LYRM2, MACF1, MACROD2, MAGI1, MAK, METAP1D, MICAL3, MT-ATP6, MT-CO1, MT-CYB, MT-ND1, MT-ND3, MTCP1, MYT1L, NAV3, NRXN3, PCDH9, PDE5A, PDXDC1, PDZRN3, PHACTR1, PLCB1, PNISR, PNPLA7, PRKN, PTGR1, PTMA, PTPRN2, RAB11A, RASA1, REDIC1, REEP5, RGS12, RNF130, RORA, RPL10, RPL13, RPL13A, RPL15, RPL18, RPL18A, RPL21, RPL28, RPL30, RPL34, RPL6, RPS23, RPS25, RPS27, RPS28, RPS6KA2, RPSA, SARAF, SCAPER, SCG2, SEC62, SELENOW, SEZ6L2, SGCE, SHOC1, SLC24A2, SPIDR, SRRM3, ST8SIA5, STRADB, STXBP5L, SYN2, SYN3, SYNE1, TAC3, THY1, TMEM232, TNRC6A, TPST1, TTN, UBE3A, VIP, WSB1, WWOX, ZPBP
Column: 41586_2025_9534_MOESM3_ESM.xlsx-Supplementary_Table_16-Unnamed_45

Genes (229): ABCB1, ABLIM2, ABR, ADAMTS17, ADCY2, ADCY8, ADCY9, ADGRL3, AFF3, AGBL4, AGPAT4, AHR, ANGPT2, ANKRD30BL, ANKRD36, ANKRD36B, ANKRD36C, ANKS1B, ANKUB1, ARGLU1, ARL4C, ASIC2, ASTN2, ATP1B1, ATP2B2, ATP8A2, BACH1, BCL2L14, CACNA1A, CACNA1B, CACNA1C, CADM1, CALM1, CAMK1D, CAMK2N1, CAMTA1, CCDC85A, CCDC88A, CCNH, CCNI, CDH12, CDH7, CDK14, CELF4, CGGBP1, CLEC16A, CNTN4, CNTN5, CNTNAP2, CPED1, CPQ, CRACD, CRLF3, CSGALNACT1, CSMD2, CSMD3, CTIF, CTNNA3, CTSL, CUX1, DAPK1, DDX5, DIP2C, DLGAP2, DMD, DOCK3, DOCK9, DOK6, DPP10, DSCAM, DYNC2H1, EDIL3, EHBP1, ELAVL3, ENO4, EPB41, EPHA6, ERC1, ERC2, ETV5, EYS, FAM227B, FGF1, FILIP1L, FLRT2, FRMD4A, FRY, FSIP2, FTL, GABRB1, GABRG3, GALNT13, GALNT17, GALNTL6, GARNL3, GNAL, GPSM2, GRIA1, GRID1, GRIK2, GRIN1, GRM3, GTF2IRD1, HECW1, HIVEP3, HMGN1, HOOK2, HS6ST3, HSD17B12, HUNK, IFNGR2, IGF1R, IGSF21, IL7, ITPR1, KAZN, KCNH1, KCNQ3, KIAA1217, KLHL28, KLHL29, KSR2, LDB2, LDLRAD4, LINC02210-CRHR1, LRFN5, LRP8, LRRC4C, LRRN2, MACF1, MACROD2, MAK, MCF2L2, MICAL3, MSI2, MT-CO1, MT-CO3, MTCP1, MTSS1, MYO16, MYRFL, MYT1L, NEBL, NFASC, NKAIN2, NMNAT2, NRXN3, OPRD1, P2RY14, PACRG, PAPPA, PCDH7, PCDH9, PDE10A, PDE5A, PITPNC1, PKNOX2, PKP4, PLCB1, PLPPR1, PRSS51, PTGR1, PTPN13, PTPRG, PTPRN2, RAB11A, RAB3IP, RAD9A, RALGPS1, RAP1GAP2, RASGRF2, RBFOX3, RDX, REDIC1, ROBO2, RORA, RPA3, RPS6KA2, RPS6KA5, RPTOR, RYR2, SCAPER, SCN9A, SEC62, SEPTIN7, SFMBT2, SHC3, SHISA6, SHISA9, SLC35F4, SLC3A1, SLIT1, SLIT2, SMYD3, SNAP91, SOX5, SPIDR, SPRED1, SPRED2, SPTBN4, SRRM3, SRSF7, SSBP2, STARD9, STRADB, STXBP5, STXBP5L, SYN3, SYNE1, TAC1, TCHP, TCIM, TFDP2, TMPRSS11D, TNRC6B, TRERF1, TSPAN9, TTN, UBE3A, UNC5D, VPS13D, WSB1, WWOX, XYLT1, ZFPM2, ZFYVE28, ZMYND8, ZNF536, ZPBP
Column: 41586_2025_9534_MOESM3_ESM.xlsx-Supplementary_Table_16-Unnamed_54

Genes (202): ADAMTSL3, ADARB2, AFF3, AGPAT4, ALK, ANKRD30BL, ANKRD36, ANKRD36B, ANKRD36C, ANKRD44, ANKRD55, ANKS1B, ANKUB1, AP1S2, ARID1B, ARL17B, ARL4C, ATP1B1, ATXN1, B3GALT2, BACH1, BCL2L14, BEX3, BEX4, BLTP1, CACNA1A, CACNA1B, CACNA2D3, CACNG2, CACNG3, CALM1, CALM2, CAMK1D, CBLN4, CCDC88A, CCK, CDH18, CDHR3, CDR2, CELF2, CELF4, CLIP2, CNTNAP5, COBL, CRH, CRLF3, CSMD1, CSMD2, CTNNA3, CXCL14, DCLK1, DHRSX, DLG2, DLGAP1, DLGAP2, DNAAF9, DSCAM, DSCAML1, DTNB, EHBP1, ELAVL3, ENSA, FBXL13, FGF1, FILIP1L, FMN1, FMN2, FOXP1, FRAS1, FRMD4A, FTL, FTO, FXYD6, GABRA1, GAD1, GAD2, GALNT17, GARNL3, GOLIM4, GOLM2, GPSM2, GRIA1, GRID2, GRIK1, GTF2IRD1, H3-3B, HDDC2, HMGN1, HSP90AA1, HSP90AB1, ITM2B, JAKMIP2, KAZN, KCNIP4, KCNQ3, KIRREL3, KIT, KSR2, LARGE1, LINGO2, LRRN2, LSAMP, LTBP1, LYRM2, MACF1, MACROD2, MCF2L2, METAP1D, MICAL3, MMD2, MRTFA, MSI2, MSRA, MT-ATP6, MT-CO1, MT-CO2, MT-CYB, MT-ND1, MT-ND3, MTUS2, MYRIP, MYT1L, NALCN, NALF1, NFIA, NLGN1, NR3C2, NRG3, NRXN3, NTM, NXPH2, OPCML, OPHN1, OTUD7A, P2RY14, PBX1, PCSK2, PDE5A, PDXDC1, PDZRN3, PHACTR1, PKNOX2, PLCB1, PNPLA7, PPFIBP1, PRELID2, PRKCA, PRKN, PTGR1, PTMA, RAB11A, RALGPS1, RASA1, RBFOX1, RBMS3, REDIC1, RELN, RFX7, RGS7, RNF130, RORA, RPL10, RPL15, RPL28, RPL6, RPS27, RPS28, RPS6KA2, RYR2, SARAF, SCAPER, SCG2, SEC62, SELENOW, SEPTIN7, SLC24A2, SLC25A48, SLC8A1, SLCO3A1, SPIDR, SRRM3, STMN2, STRADB, STXBP5L, SYN2, SYN3, SYNE1, TCIM, TENM2, TENM4, TIAM1, TIAM2, TNRC6A, TNRC6B, TRPC3, TTN, UBE3A, UNC13C, WSB1, ZBTB20, ZMYND8, ZPBP
Column: 41586_2025_9534_MOESM3_ESM.xlsx-Supplementary_Table_16-Unnamed_63

Genes (150): ADAMTS19, ADAMTSL1, ADAMTSL3, ADCY2, AHR, ALCAM, ANKRD30BL, ANKRD36B, ANKRD36C, ANKRD55, ASTN2, ATP1B1, ATP2B1, BACH1, BCL11A, CACNA1A, CACNA1B, CACNB2, CALM1, CAMK2N1, CCDC88A, CDH10, CDH12, CDH13, CDH8, CDH9, CELF4, CHRM3, CNTN3, CNTN5, CNTNAP2, CNTNAP5, COL25A1, CTNNA3, CUX2, DAB1, DCC, DGKG, DMD, DPP6, DTNA, ELL2, ENOX1, ENSA, EPHA6, ETV5, EXT1, EYA4, EYS, FAM110B, FBN2, FILIP1L, FRMD4A, FSTL5, FTL, FXYD6, GABRG3, GALNT14, GALNTL6, GRID2, GRIP1, GRM7, HDAC4, HDAC9, IMMP2L, ITPR2, KCNQ5, KCTD8, KHDRBS3, KIRREL3, L3MBTL4, LDLRAD4, LINGO2, LPAR1, LRFN5, LRP8, LRRTM3, MAN1A1, MCUB, MPHOSPH8, MT-ATP6, MT-CO2, MT-CO3, MT-ND1, MYT1L, NCAM2, NEGR1, NETO2, NKAIN2, NKTR, NLGN1, NOS1AP, NRXN1, NXPH2, OSBPL3, PARD3, PCSK5, PDE1A, PDE4B, PDE4D, PDE5A, PDZRN4, PEX5L, PIP5K1B, PITPNC1, PNISR, PRKCE, PRKG1, PTPRO, RAB11A, RAB3IP, RAD9A, RASAL2, RASGRF2, RCAN2, RGS6, RNPC3, RPH3A, SAMD5, SEPTIN7, SERINC5, SGCZ, SHC3, SIPA1L1, SLC24A2, SLC24A4, SLIT2, SMARCA2, SMYD3, SNTG1, SOX5, SPHKAP, SPRED1, SPRED2, SST, STARD9, STXBP5L, TAFA2, THSD7A, TMEFF2, TMEM132D, TMSB4X, TRHDE, UBE3A, VWC2, WWOX, ZBTB20, ZMAT4, ZNF385D, ZNF536
Column: 41586_2025_9534_MOESM3_ESM.xlsx-Supplementary_Table_16-Unnamed_72

Genes (363): ABCB5, ABLIM1, ABLIM2, ABLIM3, ABR, ADAMTS19, ADGRB3, ADGRL3, AFDN, AGPAT4, ANKRD30BL, ANKRD36, ANKRD36B, ANKRD36C, ANKS1B, ANKUB1, AP1S2, ARFGEF3, ARGLU1, ARHGEF12, ARID1B, ARL15, ARL17B, ARL4C, ARL6IP1, ARL6IP5, ASCC3, ASIC2, ATP1B1, ATP6V0E2, ATP8A1, ATP8A2, AUH, BACH1, BCL11B, BCL2L14, BEX2, BEX3, BEX4, BTG1, C1QTNF7, CABP1, CACNA1C, CACNA1D, CACNB2, CACNG2, CADM1, CADM2, CADPS, CALM1, CAMK2A, CASK, CC2D2A, CCDC171, CCDC3, CCDC92, CCK, CD81, CDH13, CDH18, CDH20, CDHR3, CDK14, CDKAL1, CDR2, CELF2, CELF4, CERS6, CGGBP1, CHD6, CHRNA7, CLIP2, CMIP, CNKSR2, CNR1, CNTN5, CNTNAP2, CNTNAP5, COBL, CORO2B, CRACD, CREBBP, CRH, CRLF3, CTIF, CTNNA2, CUX1, CXCL14, DCC, DCHS2, DENND2A, DHRSX, DHX36, DIP2C, DLC1, DLG2, DLGAP1, DMD, DNM3, DOCK4, DOCK9, DPP6, DSCAM, DSCAML1, DTNA, DTNB, DYNC1H1, DYNC2H1, EIF1B, ELAVL3, ENSA, EPHA5, EPHA6, ERC1, ERLEC1, FAM120B, FAM227B, FBXO16, FBXO42, FGF13, FILIP1L, FRMD4A, FRY, FSIP2, FTL, FTO, FUT8, FXYD6, FYN, GABRA1, GABRB1, GAD1, GALNT17, GARNL3, GLIS1, GMDS, GPSM2, GREB1L, GRIA3, GRID2, GTF2IRD1, H3-3B, HCN1, HCRTR2, HDAC8, HECTD4, HECW1, HIVEP3, HOOK2, HPSE2, HS3ST5, HSP90AA1, HSP90AB1, HTR1E, IFNGR2, INSR, ITM2B, JAKMIP2, JAZF1, KAZN, KCND2, KCND3, KCNH7, KCNIP1, KCNIP4, KCNQ5, KIF2A, KIF3A, KIRREL3, KIZ, KLHL28, KSR2, L3MBTL4, LHFPL3, LINGO2, LRBA, LRFN2, LRFN5, LRRC4C, LRRC7, LYRM2, MACF1, MACROD2, MAGI1, MAGI2, MAK, MAML2, MAML3, MAP1LC3B, MAPK1, MAPK10, MARCHF1, MBP, MCF2L2, MCFD2, MDGA2, MGST3, MICAL3, MIPOL1, MSRA, MT-ATP6, MT-CO1, MT-CO2, MT-CYB, MT-ND1, MT-ND2, MT-ND3, MTCP1, MYO16, NALF1, NAV3, NBEA, NEGR1, NFASC, NHS, NLGN1, NPAS2, NR3C2, NRG3, NRXN3, NTM, NTRK3, OCIAD1, OPCML, OSBP2, OTUD7A, PARD3, PCDH7, PDE5A, PDSS2, PDZRN3, PELI2, PGRMC1, PHACTR1, PHF21A, PKNOX2, PLCB1, PLCB4, PLCXD3, PLPPR1, PNOC, PNPLA7, PPFIBP1, PPP2R2B, PPP2R5C, PRKCA, PRKD1, PRR16, PRSS51, PTGR1, PTMA, PTPRO, PTPRT, RAB11A, RAB11FIP3, RAB37, RASA1, RCN2, REDIC1, RERE, RFX7, RICTOR, RNF130, ROBO1, RORA, RPL10, RPL13, RPL13A, RPL15, RPL18A, RPL28, RPL6, RPS19, RPS25, RPS27, RPS28, RPS6KA2, RPSA, RPTOR, RUNX1T1, SARAF, SCAMP1, SCAPER, SCG2, SCG5, SDK2, SEC62, SELENOW, SERINC1, SGCD, SH3D19, SHC3, SHISA6, SHTN1, SIPA1L3, SLC25A48, SLC35F4, SLC41A2, SLC44A5, SLC9A9, SLIT3, SMARCA2, SMYD3, SNCA, SNTG1, SNX29, SON, SORBS2, SPRED2, SPTBN4, SRRM3, SSH2, ST6GALNAC3, ST6GALNAC5, STMN2, STOX2, STRADB, STXBP1, STXBP5, SYN2, SYN3, SYNC, SYNE1, TAF3, TANC2, TBC1D32, TCF4, TENM3, TENM4, THY1, TIMP3, TMEM132C, TMOD1, TMTC1, TNR, TNRC6B, TOMM20, TPTEP2-CSNK1E, TRERF1, TRHDE, TTN, TULP4, UBAC2, UBE2E2, UBE2G2, UBE3A, UBE3D, UBE4B, UNC5C, VPS13D, VWC2, WSB1, WWOX, XKR6, ZEB1, ZEB2, ZHX3, ZMYND11, ZNF302, ZNF385D, ZNF609, ZNF704, ZPBP
Column: 41586_2025_9534_MOESM3_ESM.xlsx-Supplementary_Table_16-Unnamed_81

Genes (339): ABCA10, ABI2, ABLIM2, ABLIM3, ABR, ADAM12, ADAMTS5, ADCY9, AFF3, AGAP1, ALCAM, ANK1, ANKRD30BL, ANKRD36B, ANKRD36C, ANKS1A, ANKS1B, ANKUB1, ARGLU1, ARHGAP18, ARHGAP20, ARHGAP24, ARHGAP26, ARL4C, ARL6IP5, ATP1B1, ATP6V0E2, ATP6V1A, ATP8A2, ATRNL1, BCL2L14, BEX2, BEX3, BEX4, BPTF, BRINP1, BTBD8, C8orf34, CACNA1A, CACNA1B, CACNA1C, CACNG2, CADM1, CALM1, CALM2, CALM3, CAMK2A, CAMK4, CASK, CCDC85A, CCNI, CDH12, CDH20, CDKAL1, CELF4, CGGBP1, CHCHD10, CHRM3, CLEC16A, CLIP2, CLSTN2, CNTN4, CNTNAP3B, CNTNAP5, COL12A1, COL21A1, COX20, COX7C, COXFA4, CPEB3, CRH, CRLF3, CSMD2, CTIF, CTNNA3, CTNND2, CYCS, DAB1, DAPK1, DDX24, DECR1, DENND1A, DENND2A, DENND5B, DIP2C, DLG2, DLGAP2, DLGAP4, DNM3, DOCK3, DOCK9, DSCAML1, DTNB, DYNC1I1, EID1, EIF1, EIF1B, ENO2, ENO4, ENSA, EPB41, EPHA3, EPHA6, ERC1, ESRRG, EXOC2, EYS, FBXW7, FGF1, FHIT, FILIP1L, FLNB, FRY, FTL, GABBR2, GABRA1, GABRD, GALNT13, GALNT17, GAP43, GARNL3, GLG1, GPR137C, GPX4, GRID1, GRIK1, GRK3, GRM3, GSTCD, GTF2IRD1, GUCY1A2, HLCS, HMGN1, HS3ST4, HSD17B12, HSP90AA1, HSP90AB1, HTR1E, IFNGR2, IGF1R, IL1RAPL2, IL7, INPP4A, INSR, IPO5, IQCJ-SCHIP1, ISCU, ITGA8, ITM2B, JAKMIP2, KALRN, KAZN, KCND3, KCNH1, KCNQ3, KCNT1, KIAA1217, KLHL28, KLHL29, KSR2, LARGE1, LDLRAD4, LINGO2, LMO4, LRP2BP, LUZP2, MACF1, MACROD2, MAF, MAK, MAMLD1, MAP1B, MAP1LC3A, MAP7, MAP9, MCF2L2, MDH1, MED13, METAP1D, MICAL3, MPC1, MSI2, MT-ATP6, MT-CO1, MT-CO2, MT-CO3, MT-CYB, MTCP1, MTSS1, MYT1L, NALF1, NAV2, NBEA, NCAM1, NETO2, NFIC, NLGN1, NMNAT2, NMT2, NOS1AP, NRG3, OAZ1, OLFM1, OLFM3, OPCML, OSBP2, OTUD7A, P2RY14, PACRG, PAPPA, PDE1C, PDE5A, PDXDC1, PEBP1, PHACTR1, PKNOX2, PLXNA4, PPP2R2B, PRKN, PTCHD4, PTGR1, PTHLH, PTPN13, PTPRN2, PTPRT, PVALB, RAB11A, RAB11FIP3, RALYL, RAP1GAP2, RAPH1, RASA1, RDX, REDIC1, RERE, RFX3, RFX7, RGS6, RND3, RNF130, RPL13, RPL28, RPL30, RPL5, RPL6, RPL9, RPS15, RPS27, RPS28, RPS6KA2, RPS6KA5, RYR1, SARAF, SCG2, SCN1B, SCN9A, SEC62, SELENOW, SEPTIN7, SEZ6L, SFMBT2, SGCD, SH3RF3, SHANK2, SHC3, SHOC1, SIPA1L3, SLC24A3, SLC3A1, SLC8A1, SMYD3, SNAP91, SNTG1, SORBS2, SOX5, SPARCL1, SPCS2, SPRED1, SPRED2, SPTBN4, SRCIN1, SREBF2, SRP14, SRRM3, SSBP2, ST6GALNAC3, ST6GALNAC5, STMN2, STRADB, STXBP5L, SUMF1, SUSD4, SYN2, SYN3, TAFA5, TEAD1, TENM4, TFDP2, THY1, TLN2, TMEM178B, TMEM196, TNRC18, TNRC6B, TRAF3IP2, TRERF1, TRIO, TRPC4, TSC22D1, TSPAN5, TSPAN9, TTC7B, TTN, UBAC2, UBASH3B, UBE2H, UBE3A, UBE3C, UBE4B, UBR1, UNC5D, UQCR10, UQCRB, UQCRH, USP9Y, VAMP2, VGF, WASF3, WWOX, XKR4, XKR6, ZDHHC14, ZFYVE28, ZMYND8, ZNF536, ZNF609, ZNF638, ZNF804B, ZPBP
Column: 41586_2025_9534_MOESM3_ESM.xlsx-Supplementary_Table_16-Unnamed_90

Genes (488): ABCB1, ABLIM2, ABLIM3, ABR, ADAM10, ADAM12, ADARB2, ADGRL1, AFF3, AGAP1, AGBL4, AGPAT4, AHR, AKAP6, AKAP8L, AMMECR1, ANGPT2, ANK1, ANKRD10, ANKRD26, ANKRD30BL, ANKRD36, ANKRD36B, ANKRD36C, ANKRD55, ANKUB1, AP1S2, APLP2, APP, ARGLU1, ARL17B, ARL4C, ARL6IP1, ARL6IP5, ARRB1, ASTN2, ATP13A3, ATP1B1, ATP2A2, ATP5PF, ATP6AP2, ATP6V0E2, ATP6V1G1, ATXN7L1, B3GALT2, BACH1, BCL2L14, BCR, BEX1, BEX2, BEX3, BEX4, BLTP1, BMPER, BNIP3L, BTBD8, BTBD9, C1QTNF7, C8orf34, CA1, CA8, CABLES1, CACNA1A, CACNA1B, CACNA1C, CACNA1D, CACNG3, CADM1, CALM1, CALM2, CALM3, CALY, CAMK1D, CAMK1G, CAMK2N2, CAPZB, CC2D2A, CCBE1, CCDC92, CCK, CDH13, CDH4, CDHR3, CDKL1, CDR2, CELF4, CERS4, CGGBP1, CHSY3, CLIP2, CLSTN2, CNTNAP2, CNTNAP5, COBL, COLQ, CORO2B, COX20, COXFA4, CPEB2, CPQ, CRB1, CRLF3, CSMD1, CSMD2, CTIF, CTNNA3, CUX2, CYSTM1, CYTH1, DAPK1, DDX5, DHRSX, DIP2C, DIPK1A, DLGAP2, DNAAF9, DNM2, DOCK3, DPP10, DPY19L1, DSCAM, DSCAML1, DUSP16, DYNC1I1, EHBP1, EID1, EIF1, EIF1AX, EIF1B, EIF4A2, ELAVL3, ENO2, ENSA, EPHA4, EPHA6, EPN2, ETNK1, EVL, EXOC2, EYA4, FAIM2, FAM120B, FAM171A1, FAM171B, FAM228B, FBXL7, FGF1, FILIP1L, FMN2, FMNL2, FOXP1, FSIP2, FTL, FXR1, FXYD6, GABRA1, GABRG3, GAD2, GALNT14, GARNL3, GLCCI1, GLS, GLT8D2, GNG4, GNG7, GOLIM4, GPR137C, GPRASP1, GPSM2, GPX4, GRIA1, GRIA3, GRIK1, GRIK4, GRIN3A, GRK3, GRM3, GRM5, GSE1, GTF2IRD1, H3-3B, HAT1, HCRTR2, HDDC2, HECW1, HHIP, HIVEP3, HMGN1, HS3ST4, HSD17B12, HSP90AA1, HSP90AB1, HSPA4L, ICA1, ID2, IDS, IFNGR2, IGSF11, IGSF8, IL6ST, IL7, IQCJ-SCHIP1, ITGA8, ITGB1, ITM2B, ITM2C, KALRN, KANTR, KAZN, KCNC2, KCND3, KCNH5, KCNH7, KCNIP4, KCNN3, KCNQ3, KCTD1, KDM4B, KIF1A, KIF3A, KIF5A, KIRREL3, KIT, KITLG, KLHL28, KLHL29, KSR2, KTN1, KYAT1, LAMP5, LANCL1, LARGE1, LEPROTL1, LINC02210-CRHR1, LINGO2, LMF1, LONRF2, LPGAT1, LRBA, LRRFIP2, LRRN2, LRRTM4, LUZP2, LYRM2, MACF1, MACROD2, MAGI1, MAGI2, MAK, MAN1C1, MAP1B, MAP1LC3B, MARK4, MBP, MCFD2, ME3, METAP1D, MFF, MGLL, MICAL3, MSI2, MSRA, MT-CO1, MT-CO2, MT-CYB, MT-ND1, MTCP1, MYB, MYO16, MYRFL, MYRIP, MYT1L, NALCN, NALF1, NAP1L5, NAV2, NBEA, NECAB1, NETO2, NFASC, NKTR, NLGN1, NRXN3, NTRK3, NXPH2, OAZ1, OPCML, OPN5, OTUD7A, P4HA3, PACRG, PACS2, PAPPA, PAPSS2, PARD3, PCBP3, PCDH7, PCDH9, PCSK1N, PCSK2, PDCD6IP, PDE10A, PDE5A, PDXDC1, PEG3, PGAP1, PGM2L1, PGRMC1, PHACTR1, PJA2, PKNOX2, PLAGL1, PLD5, PLEKHA1, PLXNA2, PLXNA4, PNISR, PNPLA7, PPFIBP1, PPM1A, PPM1K, PPP2R3A, PRELID2, PRKACB, PRKN, PRNP, PTEN, PTGR1, PTMA, PTPN4, PTPRB, PTPRN2, PURA, RAB11A, RAB11FIP3, RAB3C, RAB3IP, RAD21, RAD9A, RALGPS1, RALYL, RAPH1, RARRES1, RASA1, RBFOX1, RBFOX3, RCN2, REDIC1, RERE, RFX4, RGS20, RHD, RIMS1, RND3, RNF111, RNF130, RNMT, ROBO1, ROBO2, ROR1, RORA, RPA3, RPH3A, RPL10, RPL13, RPL15, RPL6, RPP38, RPS2, RPS27, RPS28, RPS6KA2, RPSA, RSPO3, RTL9, RTN4, RUNX1T1, RYR2, SARAF, SCAI, SCAPER, SCMH1, SCN2B, SCN9A, SCOC, SDK1, SEC62, SELENOW, SEPTIN7, SERINC1, SEZ6L2, SFRP1, SFRP4, SGCE, SGSM1, SH3D19, SHANK2, SHOC1, SLC16A7, SLC24A2, SLC35F4, SLC3A1, SLC44A5, SLC4A10, SLC8A1, SLCO3A1, SLCO5A1, SLF1, SMG6, SNRK, SNTG1, SORBS1, SORCS1, SOX6, SPCS2, SPIDR, SPRED1, SPRED2, SRRM3, SRSF7, SSH2, STMN2, STRADB, STXBP5L, SUFU, SUMF1, SUSD4, SYN2, SYN3, SYNE1, SYT11, TAC1, TASP1, TAX1BP1, TBL1XR1, TCF4, TCIM, TENM2, TENM3, TENM4, TEX15, TFDP2, THY1, TLN2, TMEFF2, TMEM132C, TMEM179, TMPRSS11D, TMSB4X, TNRC18, TNRC6A, TNRC6B, TOM1L1, TOMM20, TOX2, TPST1, TRAF3IP2, TRANK1, TRPC4AP, TSLIG1, TSPAN9, TTC19, TTLL7, TTN, UBE2D3, UBE3A, UNC13C, VAMP2, VPS53, VSNL1, WDR59, WSB1, WWOX, YPEL3, YWHAG, ZBTB20, ZDHHC14, ZER1, ZMYND8, ZNF124, ZNF248, ZNF302, ZNF532, ZNF586, ZNF609, ZNF638, ZNF804B, ZPBP
Column: 41586_2025_9534_MOESM3_ESM.xlsx-Supplementary_Table_16-Unnamed_99

Genes (60): ADGRL3, ADGRV1, ANKS1B, ANO4, CADM2, CCSER1, CDH20, CNTN1, CNTN4, CNTN5, CSMD1, CSMD3, CTNNA2, CTNND2, CYRIB, DCLK1, DGKI, DLGAP1, DPP10, DPP6, ENOX1, ERBB4, FBXL7, FGF12, FGF14, GRIA4, GRIK2, GRM5, IL1RAPL1, IQCJ-SCHIP1, KCNIP4, KCNQ5, LRRC7, LRRTM3, LRRTM4, LSAMP, MAGI2, MTUS2, NALF1, NEBL, NKAIN3, NLGN1, NRG3, NRXN3, NTM, OPCML, PCDH9, PLCB1, PPP2R2B, PTPRD, RALYL, RBFOX1, RBFOX3, RGS7, RIMS1, ROBO2, SHROOM3, SLC24A2, SPOCK3, STXBP5L
Column: 41586_2025_9534_MOESM3_ESM.xlsx-Supplementary_Table_17-Supplementary_Table_17_Microglia_Modules

Genes (64): ADARB2, ADGRB3, AGBL4, AKAP6, ANK3, ARL17B, ATRNL1, CACNA1C, CADM1, CNKSR2, CNTNAP2, CRACD, DCLK2, DMD, EDIL3, FSTL5, GABRB1, GABRB2, GPC5, GPM6A, GRIA2, GRIP1, INPP4B, KAZN, KHDRBS2, KIRREL3, LIMCH1, LRP1B, LRRC4C, MAP2, MAP7, MDGA2, NCAM1, NCAM2, NEGR1, NKAIN2, NPAS3, NRCAM, NRG1, NRG2, NRXN1, NTRK2, OSBP2, OTUD7A, PDE1A, PDE1C, PPFIA2, PPM1H, PTPRG, PTPRT, RIMS2, RORA, RYR2, SLC1A2, ST18, SYT1, TAFA1, TENM3, TNR, UNC13C, UNC79, WDR49, ZNF536, ZNF704
Column: 41586_2025_9534_MOESM3_ESM.xlsx-Supplementary_Table_17-Unnamed_1

Genes (33): ADHFE1, ASTN1, AZIN2, BANK1, BRINP2, CALCR, CNGA1, DOCK6, ENC1, GNGT1, IGF1, ITIH5, KIF26B, KLF12, MAP2K6, MGLL, MYOZ2, NAV2, NLRP1, OAS1, PAQR5, PDE4D, PLXDC1, PRUNE2, RPS6KA5, SMIM35, SNAP25, SORCS1, TFDP2, TNFRSF21, TSPAN5, VWC2, WLS
Column: 41586_2025_9534_MOESM3_ESM.xlsx-Supplementary_Table_17-Unnamed_3

Paper: PMC12589125 (part 8 of 14)
